Paper: PMC8335167
Source: Rummagene, which extracts columns of genes from supplementary tables. Genes are given as human symbols even where the study used another organism, and not in the table's order.

Column: Data_Sheet_4.xlsx-bp-userId
Caption: the GO analysis are illustrated in Figure 5, and detailed results are listed in **Supplementary Table 4**  Click here for additional data file
Genes (15): RAX2, RPS3, PIGX, CEACAM4, COL8A2, AGTPBP1, PGRMC2, CAPG, SYT9, SYCE1, RGS1, WT1, SGIP1, HSD11B1, INTS5

Column: Data_Sheet_4.xlsx-bp05-userId
Caption: the GO analysis are illustrated in Figure 5, and detailed results are listed in **Supplementary Table 4**  Click here for additional data file
Genes (10): PIGX, HSD11B1, SYT9, AGTPBP1, WT1, SYCE1, CAPG, SGIP1, INTS5, RPS3

Column: Data_Sheet_4.xlsx-cc-userId; Data_Sheet_4.xlsx-cc05-userId
Caption: the GO analysis are illustrated in Figure 5, and detailed results are listed in **Supplementary Table 4**  Click here for additional data file
Genes (8): COL8A2, RGS1, RPS3, SGIP1, SYT9, INTS5, CAPG, SYCE1

Column: Data_Sheet_4.xlsx-mf-userId
Caption: the GO analysis are illustrated in Figure 5, and detailed results are listed in **Supplementary Table 4**  Click here for additional data file
Genes (9): SGIP1, AGTPBP1, COL8A2, RPS3, CAPG, RGS1, SYT9, HSD11B1, PGRMC2

Column: Data_Sheet_4.xlsx-mf05-userId
Caption: the GO analysis are illustrated in Figure 5, and detailed results are listed in **Supplementary Table 4**  Click here for additional data file
Genes (7): RGS1, PGRMC2, HSD11B1, SYT9, RPS3, AGTPBP1, COL8A2

Column: Data_Sheet_3.xlsx-KEGG-userId
Caption: Click here for additional data file
Genes (21): C2, SLC44A4, ATP6V1G2, GLS, SLC17A5, CAPN2, HSPA1A, EHMT2, POLA2, PKN3, TAP2, PSMB9, APPL1, H2BC13, CDC16, TJP2, H3C12, VARS1, HLA-DQA1, CYP2A6, LTA

Column: Data_Sheet_3.xlsx-cc-userId
Caption: Click here for additional data file
Genes (17): POLA2, CDC16, CDSN, SLC17A5, HSPA1A, HLA-DQA1, MSH5, APPL1, CYP2A6, H1-5, EEF1A1, CAPN2, TJP2, TAP2, PSMB9, ATP6V1G2, CLIC1

Column: Data_Sheet_3.xlsx-cc05-userId
Caption: Click here for additional data file
Genes (11): ATP6V1G2, POLA2, PSMB9, CAPN2, HSPA1A, HLA-DQA1, H1-5, APPL1, CDSN, CDC16, MSH5

Column: Data_Sheet_3.xlsx-mf-userId
Caption: Click here for additional data file
Genes (24): CYP2A6, CLIC1, GLS, MSH5, ZKSCAN3, LTA, EHMT2, H1-5, PLAAT2, TAP2, MTO1, POLA2, HLA-DQA1, PKN3, SLC17A5, RBBP6, CAPN2, VARS1, SLC44A4, PSMB9, EIF3F, TJP2, HSPA1A, EEF1A1

Column: Data_Sheet_3.xlsx-mf05-userId
Caption: Click here for additional data file
Genes (11): HSPA1A, SLC17A5, POLA2, CYP2A6, EIF3F, LTA, TAP2, HLA-DQA1, TJP2, PSMB9, SLC44A4

Column: Data_Sheet_2.xlsx-negshare05-SET; Data_Sheet_2.xlsx-negshare05-Gene
Caption: significance of p < 0.05, 315 common genes were revealed by VEGAS2 and PLINK (**Supplementary Table 2**)  Click here for additional data file
Genes (301): YWHAZ, GFPT1, DAPK2, RFLNB, OR52B6, TMEM67, MARK2, MESD, SPATA21, RGS1, PPA1, SAMD8, ZNF799, TNFRSF6B, MAP3K20, MFSD8, SLC25A31, PRELID1, KCNK15, CTSH, COL8A2, IL17B, CKB, C1RL, CYP4V2, INTS11, KLHL27, SMARCE1, CKMT2, OXCT1, CCNH, STC2, DCD, FANCD2, PZP, CD63, SGIP1, ACYP1, DLX5, USE1, SFRP5, GLIS2, PPP1R1B, EPB41L3, BMP8A, AGTPBP1, FANCI, HOXC4, PRPS1L1, SEC61B, TRAF3IP3, ULK3, HGFAC, LCORL, WT1, RAB36, MIER1, NIPA2, RPL23, ZNF652, CLEC14A, XPC, PI15, DOLPP1, CREB3L1, PRKAB1, EMX1, LPCAT4, HSD11B1, MPP3, POLD1, UBE2I, ZNF490, TDRKH, CDR2L, GNL2, CDH12, NLRC5, SYT9, ACTR5, CIBAR2, CLK4, MED28, SALL1, OAZ3, YWHAB, INHBB, KCNAB3, TMCO2, PCYT1A, ROPN1, F11, MAK, LSM14B, HOXC6, RAD51AP2, SPATA9, KLRG1, HVCN1, ANKRD54, PROKR1, COX8A, WDR86, OR5M10, NFU1, MRPL13, ZNF20, ANKRD36B, NCLN, HOXB3, IPO5, HLA-DOB, CAPG, MS4A6A, CDK8, SELENOP, TP53INP1, GPBP1L1, TRIM43, VDAC3, CNPY3, RAX2, TLNRD1, RPS3, PABPC1L, NRTN, RLBP1, WDR91, AP3D1, IYD, SP110, CNTROB, GBP7, TP53BP2, UHRF2, CLEC10A, CDH3, GAL, CEACAM4, HEYL, RANBP2, ST6GALNAC1, NUB1, MRPL58, ITLN2, ADAMTSL3, TMEM82, PSMA7, TRIM37, TESMIN, SPCS2, HSPA4L, RCOR2, LRP6, PPM1E, TFAP4, DUSP3, IRX5, FCER1G, OR11H6, AAK1, HAGHL, HNRNPUL1, BECN1, YTHDC2, ZNF740, SLC25A19, INTS5, TROAP, MARK3, PAIP1, PABPC4L, FDX1, ZFP90, C1orf94, CGB1, ESD, NUFIP1, VSIR, USF3, AP2M1, KRT24, RAB4B, RABIF, BAG5, JAGN1, MS4A2, ACTR3B, STT3A, DPP8, MRFAP1, TMEM267, TMEM69, SUDS3, CHMP1B, CGN, EP400, PSKH2, AMN1, PLEKHG6, IFI6, MAN2A2, ADI1, LSR, NENF, TLE5, PIGX, TSPAN10, MSLN, GBP2, PTCRA, CSAD, THRSP, MACF1, GBP5, MORF4L1, NCAPG, RP9, NPM1, GNGT1, ZNF791, TRIM67, ZDHHC13, FABP7, TRIM62, HACD3, PRPH, RAB10, NASP, SLC30A4, SOSTDC1, VASP, PGRMC2, CDC50A, TMEM138, FADS1, EGLN2, ABHD18, CALR3, C14orf119, HAMP, OR4K13, FN1, POLR2F, MRPL35, PRSS23, STK4, MED26, LINGO4, CETN3, SETD5, AZIN1, CHRNA1, CRCT1, PARP10, PTP4A1, MTBP, TRERF1, EIF3K, SCCPDH, AIM2, LSM3, GNG11, BICC1, ABHD2, SLC15A2, CAPSL, CENPA, TMEM14B, EPC1, CALCR, DLX3, JRK, ITLN1, GLYATL1, TRAPPC3, NDUFS5, CA4, ADAMTS10, EXOSC3, RICTOR, USF2, TM9SF2, SNRPA, ARHGAP45, SYCE1, AKAP11, CTSG, RARS1, MRPL11, TCTN1, CPEB3, CORO7, ITPRID2, ZFYVE28, CDH1, FRMD1, CCDC17, RXRG, CIAO3, C14orf180

Column: Data_Sheet_2.xlsx-negmeta-Gene; fgene-12-690537.nxml--Gene_set
Caption: significance of p < 0.05, 315 common genes were revealed by VEGAS2 and PLINK (**Supplementary Table 2**)  Click here for additional data file
Genes (22): AGTPBP1, WT1, HSD11B1, CAPG, ITPRID2, TRAF3IP3, RAD51AP2, CEACAM4, RPS3, HACD3, SYCE1, INTS5, COL8A2, PIGX, RAX2, PGRMC2, CDR2L, SGIP1, WDR86, RGS1, ZNF652, SYT9

Column: Data_Sheet_2.xlsx-posshare05-SET; Data_Sheet_2.xlsx-posshare05-Gene
Caption: significance of p < 0.05, 315 common genes were revealed by VEGAS2 and PLINK (**Supplementary Table 2**)  Click here for additional data file
Genes (309): USP32, ARHGAP17, EEF2, LST1, NSD2, HSPE1, GLS, CCNT2, MRPS25, NME6, CTNS, GOT2, RIOK2, IRF2BP1, MYH7, POR, DTX3L, DEFB114, SS18L1, CYP2A7, LDLRAD1, PSPC1, ITGA3, ACSF3, BACC1, TAGLN3, RLN1, KYAT1, IFT25, NOVA2, CCDC61, ZMYM4, H2AC16, TMEM71, CIB2, IQCF1, FZR1, S100A2, ARSI, INAVA, NDUFB5, SPMIP5, CDC37, IFI30, KRTAP12-3, SUPT16H, NQO1, ATG5, EGR3, ZMYND19, ASCL4, TCIM, TCF21, U2AF1, MRPL34, DDX43, ASTE1, C3orf62, EEF1A1, DARS1, NPW, SPAST, TLCD3B, LENG9, CWC15, MYC, VGLL2, NCAPG, ZNF165, DEFB131A, EPX, PTDSS2, CYP2A6, COL11A2, SPRR2G, PSORS1C2, PIAS4, SLC9A4, SEC22A, SHD, KRTAP5-7, HLA-DOB, POLA2, PACSIN1, F3, RUFY4, UAP1L1, DNAJC15, GFI1, PLAG1, PRDM4, CAPN2, RRP1B, CFAP418, ZNF774, KLHL30, PLEKHG2, ZNF292, ETNK2, DDHD1, NECAB2, BBLN, CSDC2, NOB1, LTV1, ACMSD, SIPA1, STAMBPL1, GTF2H5, PCK1, IGLL1, ORMDL3, GAL3ST2, DGKA, TTC33, PTGFRN, PGD, THG1L, PWP1, OR8G5, ITM2B, BTN3A2, SAMD3, POP4, GJB7, ZSCAN1, PNKD, CDC16, SLC7A4, TAT, NFAT5, ZNF808, UBE2G2, ARPC2, ERCC5, SALL3, RNH1, ATP1B2, LSM11, DOK5, LTA, ZMYND15, PYM1, CTNND1, KCTD12, PLAAT2, C20orf96, LLGL2, HSPA12A, OR12D3, MTRES1, CLP1, ASB14, SPOUT1, ZNF624, LRRC55, C2, TMEM94, SLC30A5, ZSCAN23, TST, RANBP2, CCDC138, WDR73, PTPN9, PFKL, CDR2L, KIAA1614, IMP3, POLR2I, MAB21L4, BTN2A1, DYNC1LI1, STRN, H2BC13, PKMYT1, PSORS1C1, MSH5, BTN2A2, LRRC8C, ODAD2, HLA-DQA1, ACTL6A, ZKSCAN3, BTBD6, ZNF257, KCNK6, SRP54, EPC2, VARS1, PPARD, TP53BP2, GCNT7, SLC13A4, IL12RB1, ZNF596, NR1H3, SLC17A5, ANK1, AIRE, ANKRD50, CCDC50, NOD2, KIF21B, TNFRSF25, TAP2, AXL, FXN, OLR1, ABCB10, CHCT1, PITPNA, NAB1, LCE4A, SHISAL1, PFDN1, UBL7, S1PR2, CDK9, CFB, H1-5, RPL26L1, DNAJB9, ZFP57, STAT1, LRRC42, C6orf15, PSMB9, TJP2, MYBPC3, TBCB, HAT1, MMP20, CLIC1, CD36, LRRC8D, MRPL33, ATP2C1, COG6, MTO1, RPL5, CASP5, ILF3, GARIN5A, PHF20L1, MADD, CALHM6, EXOSC1, GCH1, MAN2A1, ATP6V1G2, PHYHD1, PKN3, RSAD1, H3C12, YPEL4, HSPA1L, TBC1D13, DIPK1A, NR1I3, LEO1, ASF1A, SLC44A4, ANKRD35, ZNF250, CDCA2, ZNF7, CDSN, SERPINA1, HEPHL1, ANK3, TPBG, RAPSN, EIF3F, RAB2B, CTDP1, APPL1, PTGER4, NOC4L, ARID3B, TRIM27, ICOS, HSF2BP, OPA1, PUS1, NFKBIL1, CCR4, ENO1, TMBIM1, RBBP6, PRKAA1, SPINK8, EIF2B5, ZBTB22, NUP188, NR2C2, SERPINB7, GRK3, OTUD7B, H4C1, TMEM213, EHMT2, CHMP4A, ZSCAN16, SLC35A1, TSBP1, LPO, MNX1, HSPA1A

Column: Data_Sheet_2.xlsx-posmeta-Unnamed_1
Caption: significance of p < 0.05, 315 common genes were revealed by VEGAS2 and PLINK (**Supplementary Table 2**)  Click here for additional data file
Genes (49): CLIC1, ZNF165, NFKBIL1, PSORS1C1, H3C12, ZFP57, ZMYND19, EHMT2, TAP2, H2AC16, CAPN2, KLHL30, C6orf15, ZSCAN16, H2BC13, ZKSCAN3, HLA-DQA1, SLC17A5, EEF1A1, GLS, TSBP1, CFB, CDSN, POLA2, LTA, CDC16, H1-5, TJP2, MSH5, PLAAT2, TBCB, PSORS1C2, MTO1, LST1, PSMB9, BTN3A2, CYP2A6, ARSI, EIF3F, SLC44A4, PKN3, HSPA1A, RBBP6, C2, BTN2A1, MTRES1, VARS1, APPL1, ATP6V1G2

Column: Data_Sheet_1.xlsx-posplinkstr-SET; Data_Sheet_1.xlsx-pos_str_p_shared_genes-SET
Caption: CFB, EHMT2, HLA-DQA1, MSH5, and SLC44A4 (Table 1 and detailed results are listed in **Supplementary Table 1**)  Click here for additional data file
Genes (17): CFB, SKIC2, PRRT1, EGFL8, SLC44A4, AGER, VWA7, BTNL2, MSH5, HLA-DQA1, C6orf136, RNF5, PBX2, EHMT2, HLA-DRA, WHR1, TSBP1

Column: Data_Sheet_1.xlsx-posvegasstr-Gene
Caption: CFB, EHMT2, HLA-DQA1, MSH5, and SLC44A4 (Table 1 and detailed results are listed in **Supplementary Table 1**)  Click here for additional data file
Genes (9): CGAS, HLA-DQA1, CFB, CLIC1, ATP6V1G2, MSH5, SLC44A4, SLC17A5, EHMT2
